Paper: PMC6904221
Source: Rummagene, which extracts columns of genes from supplementary tables. Genes are given as human symbols even where the study used another organism, and not in the table's order.

Column: elife-44941-supp5.docx-0-Nearest_gene
Caption: and methods. The five highest association signals (independent) for each group are shown in **Supplementary file 5**  The five top ranked independent genetic associations for individual clusters, symptom clusters, and dysregulation
Genes (80): MASP1, IGFN1, HS3ST3A1, PPFIA2, UTS2R, CDKAL1, SLC25A46, CFH, NRXN3, CLNK, CCDC182, WSCD1, ERG, MATCAP2, HFM1, XIRP2, TAFA5, BBOX1, TLE1, DCTD, MYT1L, DCDC2C, PAM, GCNT1, OSBPL10, KLF12, GSAP, GPC5, BCAS3, CDH4, LDHC, MTCL1, ANAPC4, UBE2J2, MAN2B2, ZNF469, SGF29, RNF44, ADARB2, KPNA5, CLIP1, FHIT, AGBL1, TRIM71, AXDND1, DNM1L, QRFPR, IGF1R, DHRS3, GPR63, TENM4, PLCB1, ANLN, DST, NTM, FHOD3, PCDH15, SAMD4A, PSD3, LPIN2, MCF2L, CIBAR1, GPR132, THBS4, NCKAP5, STMN4, ZNF256, DAPK1, RDX, SEC24B, FRMD4A, ZNF395, XRN1, WTIP, FAM227B, BTRC, SERPINE2, MYO3B, CACNA1C, TDRP
